Paper: PMC4681116
Gene lists read by software from the paper's tables and supplementary files (Rummagene). Names were converted to human gene symbols, whatever the organism studied; row order is not kept.

Column: ejhg201563x1.doc-2-Gene
Caption: Click here for additional data file
Genes (12): ABCG8, CCL20, CYP4F2, EIF2B4, GAA, GCKR, MMP24, RIPK1, RUNX1, SPATA31H1, TTC39B, ZNF512

Column: ejhg201563x1.doc-4-Locus
Caption: Click here for additional data file
Genes (58): ABCA1, ANGPTL3, ANGPTL4, APOA1, APOB, APOE, BRAP, CETP, CILP2, CTF1, CYP26A1, CYP7A1, FRMD5, GALNT2, GCKR, HFE, HMGCR, HNF1A, HNF4A, HPR, IRS1, KLHL8, LACTB, LCAT, LDLR, LDLRAP1, LILRA3, LIPC, LIPG, LPA, LPL, LRP1, LRP4, MAFB, MC4R, MLXIPL, MSL2, MVK, MYLIP, NAT2, NPC1L1, NYNRIN, OSBPL7, PCSK9, PDE3A, PGS1, PINX1, PLA2G6, PLTP, RAF1, SCARB1, SORT1, SPTY2D1, ST3GAL4, STARD3, TIMD4, TOP1, TRIB1
